Paper: PMC3244408
Source: Rummagene, which extracts columns of genes from supplementary tables. Genes are given as human symbols even where the study used another organism, and not in the table's order.

Column: pone.0028688.s005.xls-Table_S2_decreased-Unnamed_2
Caption: the seed complementarities, the expression levels of 324 genes were commonly decreased (Figure 7, **Table S2**)  List of the increased and decreased genes that have common seed-complementary sequences to dsEcad640 and miR-302/372/373/520 miRNA family members. (XLS)  Click here for additional data file
Genes (263): RCAN1, PACSIN1, CXorf38, GALNT4, SPIRE2, CDC23, DERL2, ACADVL, GOLGA2, ZBTB4, PDLIM4, DUSP18, LHX6, GGT6, TRMT10B, BLVRA, GPD1L, DCAF12, EID2B, ERLIN1, IRF5, MYO1C, RHBDL2, SNPH, TMTC2, SLC25A42, E2F1, LUC7L2, DNAJC9, KIAA0319L, AIP, PLA2G4B, NLGN2, FAM3C, CLSTN1, ACTR1B, SNRK, ANKMY2, SCARA5, ARL6IP4, ITSN2, NTN4, PDE4C, MVK, HSPA5, CD68, ZNF277, TSEN2, ALDH3B1, IL27RA, CLEC16A, KREMEN1, SEC23A, PRR16, ARL3, PIK3CA, TSPAN4, SHCBP1, COL18A1, ARHGEF3, BDKRB2, ASAH1, FBH1, NABP2, AP1M1, RPS6KA2, HK1, SAC3D1, SYTL4, PRPF4, APCDD1L, NFX1, TESK1, IGHMBP2, HLA-E, BRMS1L, LETMD1, AKR7L, LMO4, TRIR, SHROOM1, ANKRD36B, SDC1, RAB11FIP5, MMP23B, IQSEC2, AK1, OPTN, FBXO27, ARL4D, PRSS23, MAT2B, MAGEH1, ZNF385A, FZD6, COG5, CRTC2, RAB3GAP1, ITFG1, CCS, SWAP70, ZFYVE21, CASP6, PBK, MED8, HES2, BPHL, HOXB13, WFS1, YWHAZ, EIF2S1, KANSL1, TRIP11, HAUS8, ANKK1, UBE2B, PRRT2, ATG10, JOSD2, IRF2, CFAP418, LDHD, CXCL1, RHOC, GOLGA7, CDCA8, RPS6KA5, MICA, SUV39H1, CAPNS1, ZSCAN26, RNH1, PLEKHA6, RACGAP1, ASH1L, EZH1, SNAPIN, SFT2D1, DIP2B, WSB2, PAX8, METTL3, LRRC20, STBD1, ZNF75D, SUGP2, C3orf18, SIPA1L3, ASF1B, LRATD1, UBE2Q2, CEP250, KIF3B, GCLM, ZNF627, CHRNB1, COL4A2, MPC1, MCM3, SIRPA, FAM50B, KIF11, SLC17A5, CYP2U1, HNRNPUL2, KPNA2, PRDM4, C9orf78, PDE8A, TMEM50B, FBXO11, BPNT1, NAGPA, CYB5R4, RTL6, RAB3B, PAF1, PFN2, MAP3K2, ASB13, MRPL57, ACBD5, CABLES1, FBXO41, INTS4, KIF3C, SLC22A5, VPS35, ZFP90, POLD3, ARFGAP2, SLC50A1, FBXL4, SQOR, LPXN, PFKP, KLHDC8B, KRT14, TRIOBP, P2RX4, ECT2, CTSA, BTN3A2, HSD17B7, NCAPD2, GPR68, C9orf40, CC2D1A, SLC16A9, GALNT3, ARHGEF9, ZBTB7A, DCAF6, MTRFR, SZT2, ZNF77, SRPRB, GNB5, YPEL1, DAPK2, NCOA7, FAM177A1, ASB9, UBE2W, CAPZA1, PON2, ZBTB5, GPR161, SYDE1, ICOSLG, BSCL2, PELI3, RSF1, RBL2, ABTB1, GOLGA1, USP16, EGFR, CHAF1A, REPIN1, SMIM14, RAB24, TMEM17, LATS2, MRPL24, CEP128, CDK2AP2, FAHD1, KLHL2, AMPD2, FAM117A, NPC2, SPOP, ANKRD54, INIP, GMCL1, PECR, TRIM58, BNIP1, MYO1D, DYRK4, RNF6, MYO10

Column: pone.0028688.s005.xls-Table_S2_increased-Unnamed_2
Genes (97): MEAK7, SLC35E3, EFTUD2, DPF3, DUSP2, GNPNAT1, LRRK1, ZNF398, BFAR, CYBC1, ANKRD36B, THEM4, MYADM, MRPS18B, DPP9, GLRX, PKD1, SH2D3A, MRTO4, RSL1D1, SLC25A10, AGGF1, ESS2, DNAJC18, GALM, EIF2AK4, SMYD4, EXOSC2, PPP1R26, DIP2B, SREK1IP1, SLC20A2, CCND1, ANKS6, OTX1, MLXIP, TOP3A, RPL7L1, URGCP, DIS3L, FGFR1, SNAPC4, PTTG1IP, ZSWIM3, COQ7, ZNF107, ZNF3, TMEM41A, HAUS2, DDX18, TNFRSF10A, COA8, AP3M1, HNRNPH3, DDX51, CCDC88C, KDM7A, TCF20, LAMA3, MAP3K14, WNT7B, RAB34, CDC25A, AJUBA, MCAM, VEGFA, HSCB, FBXO31, ETF1, EFNB3, TGM2, C3orf62, MAML1, MAP6D1, DSG2, MCM6, SWSAP1, MLH1, CEP135, DBF4, TRIM44, POFUT1, NFATC2IP, NOL9, NME6, ZNF229, PLEKHM1, ARL16, UBE2G2, RAD23B, E2F5, SLC7A6, CDT1, TXNDC17, GARRE1, NELFE, TMEM45B
